Paper: PMC13643271
Source: Rummagene, which extracts columns of genes from supplementary tables. Genes are given as human symbols even where the study used another organism, and not in the table's order.

Column: v1.xml-Table_1-ISG
Genes (11): IFI44 IFITM3 ISG15 KRAS OAS2 PARP12 SHFL STAT1 TAP1 TRIM22 TRIM38
